Paper: PMC5931114
Gene lists read by software from the paper's tables and supplementary files (Rummagene). Names were converted to human gene symbols, whatever the organism studied; row order is not kept.

Column: 41416_2018_Article_24.nxml--Gene
Caption: Breda, The Netherlands were designed for genes of interest and three reference genes (Table **2**)  qPCR primersGenes of interestSERPINB4MMP9SNAI2ASMAN-cadherinReference genesRPS29ZNF410
Genes (6): ACTA1 MMP9 RPS29 SERPINB4 SNAI2 ZNF410
